Paper: PMC9887603
Source: Rummagene, which extracts columns of genes from supplementary tables. Genes are given as human symbols even where the study used another organism, and not in the table's order.

Column: np2c00798.nxml--Unnamed_0
Caption: bands were digitized using the “Scion Image” program, and the methylated/unmethylated ratios were determined (**Table 3**)  Methylation Profile (% Mean ± SEM) of CpG Sites of the Promoter for Genes in Regulating Inflammation for Healthy and Treated MiceCX3CL1CXCL14IL10RAIL11IL13IL17AIL18IL6STSOCS5TGFB1
Genes (16): APP BCL2 C1S CCL5 CD4 CXCL10 CXCL9 GFAP HIF1A IL6 MAG MBP MMP9 STAT3 TGFB1 YWHAH

Column: np2c00798.nxml--genes
Genes (10): CX3CL1 CXCL14 IL10RA IL11 IL13 IL17A IL18 IL6ST SOCS5 TGFB1
